Gene lists read by software from the paper's tables and supplementary files (Rummagene). Names were converted to human gene symbols, whatever the organism studied; row order is not kept.

Genes (5): PELI1, PELI2, PELI3, TRAF6, VHL
Column: ijbsv21p5956s1.pdf-2-FLNB

Paper: PMC12509902
